Source: Rummagene, which extracts columns of genes from supplementary tables. Genes are given as human symbols even where the study used another organism, and not in the table's order.

Genes (11): ATF3 ATF4 ATF6 DDIT3 DNAJB1 GAPDH HMOX1 HSPA5 PPP1R15A SH3BGR XBP1
Column: CPR-53-e12706-s006.doc-1-Primers
Caption: for ID code and dilution of antibodies are listed in the supplemental materials (Table **S1**)  Click here for additional data file

Genes (7): ATF3 ATF4 DDIT3 DNAJB1 HMOX1 TCEAL1 XBP1
Column: CPR-53-e12706-s006.doc-2-Genes
Caption: for ID code and dilution of antibodies are listed in the supplemental materials (Table **S1**)  Click here for additional data file

Paper: PMC6985693
